Gene lists read by software from the paper's tables and supplementary files (Rummagene). Names were converted to human gene symbols, whatever the organism studied; row order is not kept.

Genes (153): ANXA1 ANXA2 APOD APOE ARL2BP ARL4A ASB3 ATF4 B2M BAALC BCAN BCHE BEX1 BEX2 BRINP1 CA2 CADM2 CCL2 CCN1 CCND1 CD44 CD63 CD99 CDKN1A CHI3L1 CITED1 CKB CLIC1 CLU CNN3 CRH CRYAB CST3 CXADR CXCL14 DCLK1 DOK5 DSEL ECI2 EEF1A1 EIF1B ELMO1 EMP1 EMP3 ENO1 EPN2 EZR F3 FAM107A FGFBP3 FTH1 GAP43 GAS1 GFAP GLRX5 GNG5 GPM6A GRB14 GRIA2 HLA-A HLA-B HLA-C HMGA1 HMOX1 HOPX HSPA8 HSPB1 ID1 IFI6 IFITM3 IGFBP7 ISG15 KHDRBS3 LGALS1 LGALS3 LHX2 LRRC4C LUC7L3 MAP2 MDK MGST1 MLLT11 MT-CO2 MT-ND2 MT2A NEK6 NETO2 NKX2-2 NMB NOVA1 NPY NRG1 NTM NXPH1 OCIAD2 OLIG1 OLIG2 PCDH17 PCSK1N PDGFRA PDLIM4 PDLIM7 PDPN PHLDA1 PLLP PLPP3 PLPPR1 PMP2 PNISR PON2 PPDPF PPP1CB PRDX6 RAB13 RBPJ RHOA S100A10 S100A13 S100A16 S100B SAT1 SCRG1 SFRP1 SIRT2 SMS SNTG1 SOX10 SOX11 SOX2 SOX4 SRI STMN4 SYT6 TAGLN2 TCF4 TIMP1 TKT TMEM158 TMSB15A TMSB4X TMT1B TNC TNFRSF12A TNFRSF1A TPM2 TRAF4 TTC9B TUBA1C VIM YBX3 ZFP36 ZFP36L1 ZFP36L2
Column: 41467_2024_48118_MOESM5_ESM.xlsx-DE_between_GPCs_and_Pre-GPCs-External_Gene_Name

Genes (48): ATF7 BCL11A CHURC1 CREB3L1 E2F6 ELF1 ELK4 ETV1 ETV4 ETV5 ETV7 EZH2 FOXM1 HDAC2 HDX HMGA2 IKZF3 IRF7 IRF8 IRF9 MAX MAZ MEF2A MYC NFATC4 NFE2L2 NFIB NR0B1 PATZ1 SMAD1 SOX11 SOX12 SOX2 SOX21 SOX4 SOX6 SOX9 SPATS2 STAT1 STAT3 TEAD2 TEAD4 TFAP2C TRIM28 XRCC4 ZEB1 ZNF148 ZNF274
Column: 41467_2024_48118_MOESM6_ESM.xlsx-Active_TFs_in_Fetal_vs_Adult-Gene

Genes (581): ACADM ACAT2 ADAM17 ADK AKAP12 AKAP8L AKAP9 ALDH9A1 ALYREF AMER2 ANKRD12 ANKRD13B ANKS1B ANP32B ANP32E ANXA5 APP ARID4A ARL4C ARMCX3 ASCL1 ASPHD1 ASPM ASRGL1 ATAD2 ATP1B1 ATP1B2 ATP5ME ATP5MF ATP5MK ATP6V1G2 AURKB BAZ1B BBC3 BEX2 BHLHE22 BIRC5 BOD1L1 BRCA1 BRD7 BTG1 BUB1B BZW1 C1orf56 C21orf58 CACNB4 CADM2 CALCOCO1 CALU CAMK2D CAMLG CAMTA1 CBR4 CBX3 CBX5 CCDC82 CCN1 CCNB1IP1 CCND2 CCNE2 CCNG1 CCNI CD99 CDC50A CDCA2 CDCA5 CDCA7 CDCA8 CDK1 CDK2AP1 CDK4 CDK5RAP2 CDK6 CDKN1A CDKN2C CDKN3 CELF2 CELF3 CELF4 CENPE CENPF CENPH CENPK CENPM CENPU CENPV CENPW CEP55 CFL1 CHMP5 CKAP2 CKAP2L CKS2 CLASP2 CLSPN CMC2 COL1A2 COMMD6 COPS9 COX17 COX6C COX7A2L COX8A CPE CPLX2 CRYZL1 CSRP2 CTBP1 CTCF CTNNAL1 CTNNB1 CTNNBL1 CTXN1 CXADR DBF4 DBI DCXR DDB2 DDX1 DDX6 DEK DERA DHFR DHX9 DLGAP4 DLGAP5 DNAJC1 DNAJC9 DNMT1 DNMT3A DTYMK DUT DYNC1I2 DYNC2I2 DYNLL1 E2F1 E2F6 ECT2 EEF1A1 EEF1A2 EEF2 EGR1 EID1 EIF1 EIF3D EIF3E EIF3F EIF3H EIF4A2 ELP4 ENO1 ENY2 EPM2AIP1 ESCO2 ETFB EZH2 FAM111B FAU FBXO22 FBXO5 FDPS FEN1 FKBP3 FOS FOXM1 FSIP2 FUS GAD1 GAD2 GADD45A GAP43 GAPDH GATAD1 GDAP1L1 GINS2 GJA1 GLO1 GLRX GMNN GNAO1 GNG11 GNG3 GNG5 GPM6A GRIA1 GRIA2 GRIP2 GSTP1 GTF3C6 GTSE1 H1-2 H1-3 H1-4 H1-5 H2AC11 H2AC12 H2AC20 H2AX H2AZ1 H2AZ2 H2BC9 H3-3B H3C2 H3C8 H4C3 H4C5 HAT1 HELLS HES5 HIF3A HMGB1 HMGB2 HMGB3 HMGCS1 HMGN1 HMGN2 HNRNPA2B1 HNRNPA3 HNRNPAB HNRNPD HNRNPDL HNRNPH1 HNRNPL HNRNPM HNRNPU HSPD1 ID2 IDH2 IER2 IER5 IGBP1 IGFBP2 ILF2 IMMT INA IRF2BP2 IRF2BPL ITGB1 JPH4 JUNB KDM5B KDM6B KIDINS220 KIF11 KIF15 KIF22 KIF4A KIF5A KIFC1 KLC1 KLHDC8A KLHL24 KLHL35 KNL1 KRTCAP2 KTN1 LAPTM4B LBR LDHA LENG8 LENG9 LGALS1 LMNB1 LONRF2 LRR1 LRRC7 LRRC75A LRRTM2 LY6H MACROH2A1 MAD2L1 MAPK10 MAPT MAZ MCM10 MCM3 MCM4 MCM5 MCM7 MDM4 MED10 MEIS2 MEST METAP1D METRN MEX3A MICOS10 MIF MIS18BP1 MKI67 MLLT11 MLLT3 MRC2 MRFAP1 MRPL23 MRPL52 MSMO1 MSN MT-ATP8 MT-ND3 MTSS1 MXI1 MYBL2 MYL6 MYO6 MZT2B N4BP2L2 NAA38 NACA NASP NCAPD3 NCAPG NDC80 NDUFA11 NDUFA12 NDUFA13 NDUFA3 NDUFA6 NDUFB1 NDUFS6 NIN NME4 NOP53 NPY NR2F2 NREP NRXN1 NSG1 NSG2 NT5DC2 NUCLEOLIN NUDT1 NUF2 NUSAP1 NUTF2 OLIG1 PA2G4 PAICS PARP1 PBK PCDHGA10 PCLAF PCMTD1 PCNA PCNT PCSK1N PDE4DIP PDGFRA PDIA6 PEG10 PET100 PFDN5 PFN1 PGAM1 PGAP1 PHF14 PHGDH PHLDA3 PIN1 PKM POLD3 POLR2J POLR2L POLR3GL PPM1G PPP1CA PRC1 PRDX1 PRKDC PROM1 PSMA2 PSMB3 PSMB6 PSMC3 PSMD1 PSMD2 PSME2 PSRC1 PTMA PTTG1 PXMP2 RAB13 RAB3A RACK1 RAD51AP1 RAN RANBP1 RASA4 RBBP8 RBFOX2 RBM33 RBM4 RBMX RDX RFC1 RFC3 RHOA RIPOR2 RNASEH2B ROMO1 RPA3 RPL10 RPL10A RPL11 RPL12 RPL13 RPL13A RPL15 RPL18 RPL18A RPL23 RPL24 RPL26 RPL27A RPL29 RPL3 RPL32 RPL34 RPL36A RPL4 RPL5 RPL6 RPL7 RPL9 RPLP0 RPN2 RPS11 RPS12 RPS13 RPS16 RPS17 RPS18 RPS19 RPS2 RPS21 RPS24 RPS27A RPS27L RPS29 RPS3A RPS4X RPS4Y1 RPS5 RRM1 RRM2 RRM2B RTKN2 RTN1 RUFY2 RUNX1T1 SAE1 SARAF SAT2 SCG3 SCGN SCRG1 SCRT2 SEM1 SEPHS1 SEPTIN10 SEPTIN11 SERBP1 SERF2 SEZ6L2 SFPQ SGO1 SH3BP5 SIVA1 SLBP SLIRP SMARCD1 SMC1A SMC2 SMC4 SMOC1 SMS SNAP25 SNF8 SNRNP25 SNRPB SNRPD1 SNRPF SNRPG SOX11 SP8 SPC24 SPC25 SPCS2 SRGAP3 SRI SRRM4 SRSF10 SRSF2 SRSF3 SRSF7 SRSF9 SSRP1 STMN1 STMN2 STMN4 STX2 SYNC SYNE2 SYT1 SYT14 TAC3 TACC3 TALDO1 TBCB TEAD2 TERF2IP TFDP2 THRA TJP1 TLE1 TLE2 TLE5 TM2D3 TMA7 TMEM106B TMEM106C TMEM158 TMEM258 TMEM35A TMEM59L TMPO TMSB15A TNRC6B TOB1 TOP2A TOX3 TP53INP1 TPI1 TPM4 TPX2 TRA2B TSC22D1 TSC22D2 TTC9B TUBA1B TUBB TUBB2B TUBB4B TUBB6 TXNDC17 TXNIP TYMS UBE2C UBE2S UBE2T UBL5 UCHL1 UCP2 UQCR11 UQCRC1 UQCRQ USP1 VAMP2 VCAN VGLL4 VIM VRK1 WSB1 WSB2 WTAP XRCC5 YPEL3 YWHAB YWHAG ZBTB37 ZKSCAN1 ZMAT3 ZNF138 ZNF195 ZNF397 ZNF445 ZNF566 ZNF883 ZNF91 ZSCAN18 ZWINT
Column: 41467_2024_48118_MOESM7_ESM.xlsx-E2F6_OE_vs_EGFP_CTR_DE-gene

Genes (225): ACAT2 ACTB ADK AKAP8L ALYREF AP1S2 APLP2 ARL4C ATAD2 ATF7IP ATP1A2 ATP5F1C ATP5F1E ATP5ME ATP5MF ATP5MK BAX BBC3 BCL11A BEX1 BEX3 BTG1 BTG2 CALB2 CALD1 CBX3 CCDC136 CCNB1IP1 CCND2 CDCA7L CDK2AP1 CDKN1A CENPU CENPW CLSPN COPS9 COX6C CSNK1E CSRP2 CTXN1 DAAM1 DBI DDB2 DHFR DSEL DUT DYNC2I2 EGR1 EIF3E EIF4A2 ENC1 ESCO2 ETV1 FKBP3 FOS GAD2 GADD45G GAPDH GGH GINS2 GJA1 GLO1 GOLGA4 H1-2 H1-3 H1-4 H1-5 H2AC20 H2AZ1 H2BC9 H4C3 HAT1 HELLS HES6 HLA-C HMGB1 HMGB3 HMGN1 HMGN2 HNRNPA3 HNRNPD HNRNPDL HNRNPH1 HNRNPM HRAS HSPA4L IDH2 IER5 ILF2 IRF2BP2 JUNB KLHDC8A KMT2C KRTCAP2 LMO7 MACROH2A1 MARCKSL1 MCM7 METAP1D MICOS10 MIF MRFAP1 MRPL23 MT-CO3 MT-CYB MT-ND1 MT-ND3 MYBL2 MYL6 MYO6 N4BP2L2 NASP NDUFA11 NDUFA12 NDUFA13 NDUFA3 NDUFA6 NDUFB1 NFIX NICOL1 NOTCH1 NPY ODC1 PABPC1 PCDH9 PCLAF PDCD5 PET100 PFN1 PGK1 PHF14 PHGDH PHLDA3 PNISR POLR2L POU2F1 POU3F2 POU3F3 PPDPF PPP1CA PSD3 PSMA2 PSMC3 PSRC1 PXMP2 RANBP1 RASD1 RBM33 REV3L RGS16 ROMO1 RPA3 RPL10A RPL13 RPL13A RPL15 RPL18A RPL24 RPL27 RPL27A RPL3 RPL31 RPL36A RPL4 RPL7 RPL9 RPLP0 RPS11 RPS16 RPS18 RPS19 RPS2 RPS20 RPS21 RPS27L RPS29 RRM2B SCGN SCRG1 SEC61G SEM1 SLIRP SMAD5 SNRPB SNRPG SNTG1 SPAG9 SRGAP3 STMN1 STMN4 TAC3 TAF1D TAF7 TAGLN2 TALDO1 TBCB TIAM2 TLE1 TMA7 TMSB10 TMSB15A TMSB4X TOMM20 TPGS2 TPI1 TRA2B TUBA1B TUBB TUBB2A TUBB3 TXNIP UBE2N UQCR11 UQCRQ VCAN VIPR2 WSB1 YWHAB YWHAE ZBTB20 ZEB1 ZKSCAN1 ZMAT3 ZNF274 ZWINT
Column: 41467_2024_48118_MOESM7_ESM.xlsx-ZNF274_OE_vs_EGFP_CTR_DE-gene

Genes (1177): ABCA1 ABCA5 ABHD17C ABHD2 ABHD6 ABLIM3 ABR ACSL1 ACSL4 ACSS3 ACVR2B ADAM9 ADAMTS15 ADCY1 ADCYAP1R1 ADD2 ADGRA1 ADGRG6 ADGRL2 ADISSP ADNP AEBP1 AFF2 AGPS AHDC1 AHR AHRR AIP AJUBA AK5 AKAP12 AKR1C2 AKT1S1 AKTIP ALAD ALDH3A2 ALDH5A1 ALG13 ALS2 AMPD3 ANGEL2 ANK3 ANKRD10 ANKRD28 ANKRD40 ANO4 ANO5 ANO6 ANTXR1 ANXA6 AOPEP AOX1 AP1AR AP2S1 AP4S1 APBA1 APC2 APCDD1L APLN APLNR ARFRP1 ARHGAP22 ARHGEF10 ARHGEF26 ARIH2 ARK2C ARL3 ARL4A ARL4C ARMH3 ARNT ARPP21 ARX ASAP1 ASPH ASPHD1 ASPRV1 ATCAY ATF7 ATL3 ATP1A3 ATP1B1 ATP1B2 ATP23 ATP2B2 ATP5F1D ATP5IF1 ATP6V0E2 ATP8A1 ATRNL1 ATXN3 B3GALNT1 B4GALT6 B4GAT1 BACC1 BAZ1A BBS4 BCAP29 BCAT1 BCL11A BCL11B BCL2L13 BCL6 BCL9 BEND7 BET1L BGN BHLHE41 BIN1 BIN3 BLZF1 BMP2K BMPR1B BNC1 BOC BRD3 BSG BTBD3 C1orf21 C1orf226 C2orf42 C2orf80 C3orf70 C5orf34 C8orf48 C9orf72 CACNB3 CACNG4 CADM3 CALB1 CALCOCO2 CALD1 CANT1 CAPRIN1 CAPZA1 CARHSP1 CARMIL1 CASK CAST CBR1 CBX1 CBX2 CBX7 CCDC120 CCDC152 CCDC186 CCDC32 CCDC6 CCL19 CCND2 CCNDBP1 CCSER2 CCT4 CD151 CD274 CD276 CD34 CD47 CD9 CDC14B CDC42SE1 CDCA7 CDH10 CDH20 CDK1 CDK17 CDK19 CDK5R1 CDKN1C CELF5 CELSR2 CELSR3 CEP128 CERS2 CERS6 CFL2 CFLAR CGGBP1 CHAC1 CHAD CHCHD6 CHCHD7 CHD3 CHL1 CHMP2B CHRNB2 CHST2 CHST9 CHSY1 CHURC1 CIT CKAP2 CLCC1 CLDND1 CLEC12B CLEC2D CLIP4 CLK2 CNKSR2 CNNM4 CNR1 CNTFR CNTLN CNTN4 COCH COL1A2 COL3A1 COL4A1 COX10 CPEB4 CPPED1 CREB3L1 CRH CRHBP CRISPLD1 CSGALNACT2 CSTPP1 CTC1 CTDSP1 CTNNA1 CTNNBIP1 CTNND2 CTSV CXCL12 CXCL14 CYBC1 CYLD DACH1 DBF4 DBN1 DBNDD1 DBNDD2 DBT DCLK1 DCP2 DCTN3 DCX DDB2 DDO DDOST DEF8 DENND2B DEPDC1 DERL3 DESI2 DHDDS DHFR DHRSX DIP2A DIRAS1 DLG1 DLG2 DLGAP1 DLGAP4 DLX1 DMTF1 DNAAF2 DNAJC27 DNM3 DOK5 DOK6 DOT1L DPP10 DPPA4 DPT DPY19L1 DPY19L4 DPYD DPYSL3 DPYSL5 DRC9 DRP2 DSCC1 DSE DTNB DTX3L DTX4 DUSP10 DYNC1I1 DYNLT1 DYNLT2B DYNLT3 E2F6 EBAG9 EBPL EDA2R EDEM1 EDIL3 EEIG1 EFCAB14 EFEMP1 EFNA5 EFNB1 EFNB2 EFR3B EGFR EIF1AD EIF3F EIF4EBP1 EIF4G1 EIF5A EIF5A2 ELK4 ELL2 ELOVL1 ELOVL2 ELOVL7 EMP2 ENC1 ENDOD1 ENPP2 ENPP4 ENTPD4 EOGT EOMES EPAS1 EPHA2 EPHB3 EPHX1 EPS15 EPS8 ERBB4 ERBIN ERI3 ERICH3 ERP29 ESAM ESCO1 ETV1 ETV4 ETV5 ETV7 EVC EVI5 EXPH5 F2R FA2H FAM107A FAM107B FAM110B FAM111B FAM114A2 FAM117A FAM117B FAM120AOS FAM120C FAM13A FAM161A FAM89B FAM91A1 FAXC FBLN1 FBN2 FBXL16 FBXL20 FBXO4 FERRY3 FEZF2 FGF1 FHDC1 FHL1 FHL2 FJX1 FKBP10 FKBP15 FKBP1B FKTN FLOT2 FMO4 FNBP1L FNDC5 FNIP2 FOXK1 FOXK2 FOXM1 FOXO1 FOXP1 FSD1L FXYD6 FYRD1 FZD3 FZD7 G6PD GABBR1 GABRA3 GABRA4 GAD1 GADD45A GANAB GAP43 GCSH GDNF GFAP GJA1 GLB1L2 GLCCI1 GLDN GLI3 GLIS2 GLS GMFB GNG12 GNG2 GNG4 GPAT3 GPC6 GPM6A GPM6B GPR153 GPS1 GPSM1 GPX3 GPX7 GREB1L GRHL1 GRIA1 GRIK3 GRIN2D GRK5 GRM5 GSTM2 GSTM5 GTPBP10 GVQW3 GZF1 H2AX H2AZ2 H4C8 HACD3 HAPLN1 HAS3 HAX1 HBA1 HDAC2 HDAC8 HDDC2 HDGFL2 HDX HECTD2 HELLS HIRIP3 HK1 HLCS HMG20A HMGA2 HMGB3 HMGCL HNRNPA3 HPS5 HS2ST1 HS3ST2 HS3ST3B1 HS6ST2 HSD11B1L HSPA2 HTATIP2 HYAL2 HYCC1 ICOSLG IFI16 IFI27L1 IFIT1 IFIT2 IFT22 IFT80 IGDCC3 IGF2BP1 IGFBP5 IGFBP7 IGLON5 IKZF3 IL1B INA INAVA ING1 INSR INSYN2A IQGAP2 IRF2BP2 IRF2BPL IRF9 ITGA3 ITGAE ITGB3 ITK ITM2C ITPKB ITSN2 JAM2 JCAD JPH4 KCNA3 KCNC1 KCND2 KCNE4 KCNG1 KCNIP1 KCNK10 KCNK2 KCNMB2 KCNMB4 KCNQ5 KCTD1 KCTD14 KCTD15 KDM4A KDM7A KHNYN KIAA0513 KIAA1549 KIAA1549L KIAA1671 KIF13B KIF16B KIRREL1 KLF13 KLHL13 KLHL2 KLHL20 KLHL32 KLRK1 LACC1 LAMP2 LAYN LDAF1 LDHB LDLRAD4 LDLRAP1 LEMD1 LHFPL4 LHPP LIAS LMAN2 LMBRD1 LMNB1 LMO3 LMO4 LONRF3 LOXL1 LRATD1 LRIF1 LRP1 LRP2 LRP3 LRP5 LRRC20 LRRC3B LRRC8A LRRC8D LRRN1 LRRN2 LSAMP LYRM7 MAEA MAGI1 MAGI2 MAGI3 MAGT1 MAL MAP2 MAP3K7 MAP7 MAPK3 MAPK4 MARCKS MARCKSL1 MARK1 MARK3 MARVELD1 MASP1 MATN2 MAX MAZ MBD2 MBD3 MBD4 MBNL1 MBP MCF2L MCM10 MCM4 MCM6 MDGA2 MDH2 ME1 MED23 MEF2A MEX3A MFAP2 MFAP3L MFAP4 MFGE8 MGAT5B MIEF1 MIGA1 MLLT3 MLST8 MMP15 MMP16 MN1 MND1 MOBP MOG MORN4 MOSPD2 MOXD1 MPP4 MPPED2 MRC2 MRPL28 MRPL43 MRPS6 MSI1 MTCL3 MTHFD1 MTHFSD MTM1 MTMR10 MTMR2 MTMR6 MTURN MYBL1 MYO1B MYO3A MYOT MYRF N4BP2L1 NALF2 NAT14 NCAM1 NCAN NCOA7 NDRG4 NDUFS1 NECAB1 NEFL NEFM NEK7 NELL2 NENF NETO1 NEUROD6 NEXMIF NF2 NFASC NFATC4 NFE2L2 NFIB NFKBIB NHLH1 NHSL1 NID1 NIPBL NLGN2 NLGN4X NLK NME4 NME7 NMI NNAT NOL4 NOTCH2 NOVA2 NR2F2 NR3C1 NRG1 NRG3 NRXN1 NSF NSG1 NTRK3 NUDT11 NUMB NUSAP1 NXN NXPE3 NXPH1 OASL OBSL1 OGT OLFM2 OPCML ORC6 OSBPL6 OSBPL9 OTX1 PADI2 PAIP2B PAK1 PAK3 PALLD PALM PAN2 PANK1 PAQR3 PARD6G PARM1 PARP12 PATZ1 PBX1 PCDH11X PCDH19 PCDH20 PCDH8 PCDH9 PCDHA4 PCDHA6 PCDHGC3 PCGF5 PCLO PCSK6 PDE10A PDE4B PDE6B PDGFRA PDGFRB PDLIM3 PDXP PDZD4 PDZRN3 PEX5L PFDN4 PFKFB4 PGM1 PHB1 PHF23 PHLDB1 PHLPP1 PIANP PICALM PIK3R1 PIK3R2 PIK3R3 PIMREG PINX1 PIP4K2A PIP4K2B PJA1 PKIA PKNOX2 PLCB1 PLEKHA1 PLEKHA8 PLEKHG4B PLEKHG5 PLEKHM1 PLP1 PLPPR4 PLS3 PLXNA2 PMP22 PNMA2 PNOC POLK POLR1H POLR3E POT1 POU3F2 PPARA PPIP5K1 PPP1R17 PPP1R1A PPP1R2 PPP1R37 PPP1R3E PRF1 PRR13 PRR36 PRR5L PRRG1 PRUNE2 PSAP PSD3 PSME4 PSRC1 PTAR1 PTGFRN PTK2 PTK7 PTP4A2 PTPN14 PTPN22 PTPRB PTPRF PTPRT PTPRZ1 PURG PXDN PXK PXMP2 PYROXD1 R3HDM1 RAB27B RAB3D RAB43 RACGAP1 RAD17 RADX RAI14 RALYL RAP1A RAP1GAP RAP1GDS1 RAPGEF5 RARRES2 RASA1 RASD1 RASGEF1A RASGRP3 RASL10B RASSF2 RASSF8 RBFOX2 RBPMS2 RCC2 RCN1 REEP1 REEP2 RELCH RELT RFLNB RGL1 RGMA RGS5 RGS6 RGS8 RHOC RHOJ RHOU RIMS3 RIMS4 RIT2 RLBP1 RMDN2 RND2 RND3 RNF170 RNF182 RNF217 RNF220 RNH1 ROBO2 ROR1 RORB RPAIN RPL27A RPLP1 RPS19BP1 RPS6KA2 RPS6KA3 RRAS2 RRM2 RTKN RTN1 RUFY3 RUNX1 RUNX2 RUSC1 RUVBL1 S100A10 S1PR1 SAFB SAMD10 SAMD14 SAP30BP SAR1B SAV1 SBK1 SCG2 SCG3 SCHIP1 SCN1A SCN2A SCN3B SCYL2 SCYL3 SDAD1 SEC14L2 SEC16B SEC23B SECISBP2 SEL1L SEL1L3 SELENOH SELENON SEMA3C SEMA4D SEMA5A SEPTIN9 SERINC3 SERINC5 SERPINE1 SESN3 SEZ6L SFR1 SFRP2 SGCD SGK1 SGMS1 SGMS2 SGO1 SGSM2 SGTB SH3BP5 SH3GLB1 SH3KBP1 SH3RF1 SHC4 SHISA2 SHISA6 SHISA9 SHISAL1 SHQ1 SHROOM2 SHROOM3 SHTN1 SIAH2 SIK3 SINHCAF SIX4 SKA3 SKP2 SLAIN1 SLC11A2 SLC12A8 SLC16A2 SLC17A6 SLC19A1 SLC1A2 SLC20A1 SLC20A2 SLC23A2 SLC24A2 SLC24A3 SLC25A23 SLC25A27 SLC25A32 SLC31A2 SLC35F1 SLC41A2 SLC44A1 SLC46A1 SLC48A1 SLC6A1 SLC8A3 SLC9A1 SLIT1 SLITRK4 SMARCA1 SMIM18 SMOC1 SMS SMTN SNAP23 SNAP25 SNCAIP SNRPB SNTG1 SNX13 SNX9 SOCS6 SOX11 SOX12 SOX21 SOX4 SOX5 SOX6 SPATS2L SPOCK1 SPOCK2 SPOCK3 SPRY4 SPTLC2 SRCIN1 SRI SRPK1 SRRM4 SSH3 ST18 ST8SIA2 STAM STAM2 STAMBP STARD13 STAT1 STAT3 STK33 STKLD1 STMN2 STX12 STX1B SUN2 SV2A SYBU SYNDIG1 SYNE3 SYNJ1 SYNM SYNPR SYT1 TAC3 TACC2 TAF12 TAFA5 TAGLN2 TANC1 TANGO2 TANK TARS3 TASOR TASP1 TBC1D15 TBC1D16 TBC1D24 TBC1D8B TCEANC2 TCTA TDRP TEAD1 TEAD2 TEAD4 TECTB TENM4 TENT2 TET1 TEX2 TFAP2C TFPI TGFB1I1 TGFB2 TGIF2-RAB5IF THAP11 THOC3 TIAM1 TIMM13 TIMP3 TIPARP TJP2 TMC7 TMCC3 TMED5 TMEM120B TMEM121B TMEM132A TMEM138 TMEM158 TMEM164 TMEM165 TMEM168 TMEM178B TMEM196 TMEM201 TMEM216 TMEM35A TMEM41B TMEM59L TMEM63A TMEM87A TMEM9 TMTC2 TNFRSF11A TOM1L2 TOX TOX3 TP53 TP53INP1 TPD52 TPM2 TPPP TPX2 TRAF7 TRIB2 TRIM11 TRIM24 TRIM28 TRIM3 TRIM39 TRMT2B TRMT9B TSKU TSPAN11 TSPAN12 TSPAN13 TSPAN18 TSPAN7 TSPYL2 TTBK1 TTC28 TTK TTLL4 TTLL7 TTYH2 TUBA1A TUBG1 TXNDC12 UBE2C UBE2O UBE4A UBL3 UGT8 UNC5C UNC5D USP3 USP37 USP45 USP46 USP53 UXS1 VAMP1 VAMP3 VANGL2 VAPB VAV2 VCAN VCF1 VCL VMP1 VPS37D VPS72 VPS9D1 VRK2 VSNL1 VTI1A WARS1 WDR54 WDR5B WDR82 WEE1 WIPF1 WLS WSCD1 WWP2 XRCC4 YAP1 YBX1 YES1 YIPF5 ZBTB18 ZBTB26 ZBTB37 ZC3H12A ZC4H2 ZCCHC24 ZDHHC22 ZDHHC23 ZEB1 ZFP36L1 ZFYVE16 ZIC1 ZIC2 ZIC5 ZIK1 ZMAT3 ZMAT4 ZMYM6 ZNF114 ZNF117 ZNF148 ZNF185 ZNF236 ZNF274 ZNF286A ZNF365 ZNF423 ZNF516 ZNF536 ZNF540 ZNF611 ZNF667 ZNF695 ZNF703 ZNF706 ZNF730 ZNF74 ZNG1E ZNRF3 ZRANB2
Column: 41467_2024_48118_MOESM8_ESM.xlsx-Predicted_miRNA_targets-External_Gene_Name

Genes (66): AHR ARNT BCL11A BCL6 BMPR1A BRD3 CCND2 CTBP2 E2F6 EHMT2 ELF1 ELL2 EOMES EPAS1 ETV1 ETV4 EZH2 FGFR1 FOXK1 FOXM1 FOXO1 FOXP1 GLI2 HDAC2 HES1 HEY1 IL1B INTS11 KDM1A KDM4A KDM4C MAX MAZ MBD3 MEF2A MYC NFE2L2 NIPBL NME2 NR2F1 NR2F2 NR3C1 OTX2 PBX1 PCGF2 PRDM5 RUNX1 RUNX2 SMAD1 SNAI2 SOX2 SOX4 SOX9 STAT1 STAT3 TCF3 TEAD1 TEAD2 TEAD4 TFAP2C THAP11 TP53 TRIM24 TRIM28 YAP1 ZEB1
Column: 41467_2024_48118_MOESM8_ESM.xlsx-TransmiR_Predictions-External_Gene_Name

Genes (18): CDK1 CDKN1A CDKN2A E2F6 ETV1 H1-3 HMGB3 IDH2 IKZF3 IL1A MAX MBP MKI67 MYC NUSAP1 PDGFRA PEG10 ZNF274
Column: 41467_2024_48118_MOESM9_ESM.xlsx-Primer_List-Target

Paper: PMC11079006 (part 3 of 3)
